Paper: PMC6280245
Gene lists read by software from the paper's tables and supplementary files (Rummagene). Names were converted to human gene symbols, whatever the organism studied; row order is not kept.

Column: OMCL2018-4829872.nxml--Gene_name
Caption: potential Nrx target proteins were identified by all three approaches and are listed in **Table 2**  Potential Nrx targets identified by all three approaches. The table contains the 51 proteins that were identified in all three experiments, i.e., the differential thiol labeling in Nrx-depleted SH-SY5Y cells, and the intermediate trapping using SH-SY5Y and mouse brain extracts. The proteins are sorted alphabetically; full lists can be found in the supplementary materialAARSAHCYALDH7A1ALDOAARCN1BCAT1CCT2CCT8CFL1CLTCDDAH1EEF1GEEF2ENO2FLNAFSCN1GAPDHGNB1GOT1GOT2HDAC2HSD17B10HSP90AA1IARS2IMPDH2KLC1LAP3NAP1L1PEPDPKMPPIAPPP5CPRDX1RANBP3RARSRPL3RPL4RPS3ASEPT7TALDO1TPI1TUBA1ATUBB2BTXNRD1UBA52UBE2NUSP5VAT1VPS35YARSYWHAZ
Genes (51): KLC1, GAPDH, RPL3, HSD17B10, RPS3A, AARS1, USP5, PEPD, RARS1, YWHAZ, UBA52, CCT2, ENO2, IARS2, EEF2, IMPDH2, DDAH1, CFL1, VPS35, FLNA, HDAC2, ARCN1, RANBP3, LAP3, TALDO1, PPIA, PKM, NAP1L1, TXNRD1, YARS1, SEPTIN7, AHCY, CCT8, TUBA1A, FSCN1, CLTC, ALDH7A1, ALDOA, GOT1, VAT1, RPL4, PRDX1, UBE2N, BCAT1, GNB1, TUBB2B, EEF1G, PPP5C, GOT2, TPI1, HSP90AA1

Column: 4829872.f4.xlsx-Tabelle1-Unnamed_2
Caption: Listed are 609 potential Nrx interaction partners that were identified with the intermediate trapping approach using mNrxC208S and SH-SY5Y extracts. Included are proteins, where at least two positive iBAQ (intensity-based absolute quantification) values were recorded. The iBAQ corresponds to the sum of all the peptide intensities divided by the number of observable peptides of a protein  Click here for additional data file
Genes (598): TRAP1, PRKAR2B, CCT7, HNRNPD, HNRNPM, NAP1L1, MTCL3, PRKDC, KPNB1, PPM1G, DDAH1, RPL13, PPP2R5E, KLC2, USP5, HNRNPH1, MAT2A, DHX15, IVNS1ABP, DBNL, PSMB6, UBQLN4, PA2G4, ATIC, CASP3, HNRNPUL2, PDIA4, TRIP13, SNX1, HSPA5, IARS2, ELOB, CALR, NAMPT, GNL1, SAE1, BLMH, CORO7, GDI1, HADH, RPL18, UBA52, EIF3H, CORO1C, TUBB, ACAT2, GLS, XPOT, XRCC6, PAICS, G6PD, ACTL6A, LONP1, DNAJB11, ACO2, AP1B1, SPG21, GCN1, SLC4A1AP, NASP, UBE3A, EIF4A1, SPAG9, PCBP1, NSF, ST13, ALDH9A1, CNOT1, PDE4B, GMPS, ANKFY1, RBBP5, PFDN2, UBA1, RAB1A, PSAT1, FTO, STMN1, IDH2, MTPN, UBA2, CS, FHL3, PPP4R3A, DDB1, CARM1, RUVBL2, RBM12, USP14, MCM3, MYH9, NLN, RAD23B, NUDT5, UMPS, GDI2, HNRNPA2B1, GPHN, GLOD4, PRMT1, GANAB, MYH10, UBR7, TPI1, GOT1, PEBP1, PSMB2, HNRNPAB, IRGQ, DCTN4, NXN, PAFAH1B3, ASMTL, PGD, GLUD1, PSMC6, TFRC, MYO1B, P4HB, DDX5, CTPS1, CAT, ALDH16A1, DCTN1, LTA4H, ARHGDIA, YWHAG, PSMD3, SF3B3, PRMT5, TP53BP1, MYG1, ECHS1, HSPA9, GFUS, PTPN12, PEPD, ATP6V1B2, HSPD1, CCT5, AK1, SFN, ACLY, PFN1, PSMD4, PLCG1, RPL31, ACTR2, CKB, SRM, GFM1, SMARCC2, NSUN2, RACK1, LDHB, CANX, EIF6, PSMC2, GSTM3, PMPCA, ACOT7, RPL29, ALDH2, PPA1, EIF3C, PAFAH1B1, ABRAXAS2, GTF2I, IDH1, CCAR2, PSMC5, PDIA6, TLN1, DPYSL2, CPSF3, EIF3K, SERPINB6, IPO9, TCP11L1, COPB2, HSPA6, CFL1, PPP5C, PAPSS1, FABP5, H4C1, ENO2, PSMC1, ACTR3, EIF3I, NUDC, HNRNPU, DYNC1H1, DIS3, ZPR1, ME1, ARFGEF1, HPRT1, MCM6, KDM1A, IQGAP1, CRMP1, GART, PSMC4, ETFB, TUBB4B, CAND1, SUGT1, CTSB, DDAH2, MAP2, SART3, GFPT1, HSPA4, VAT1, HSP90AA1, ARCN1, XPNPEP1, PSMA3, NME2, ME2, ACTR1A, PPM1A, ACTG1, MCMBP, ACTBL2, VGF, PSMA5, PRDX2, CDC37, ALDOA, EEF2, RANBP3, PUF60, COPB1, ELP1, HSPA4L, DYNC1LI1, HNRNPH3, FSCN1, CORO1B, ERO1A, CCT6A, PPAT, YARS1, MLF2, NACA, CLTA, UBE2N, NPM1, AIFM1, CCT8, OGT, HDAC2, SHMT2, ATP5F1A, LRPPRC, HK2, SV2A, NUMA1, RBBP4, CIAPIN1, HADHA, EEF1G, CNDP2, PC, NHLRC2, OGFR, NUP93, RRM1, PSMD11, PYGB, PSMC3, TXNL1, PCBP2, PCK2, PSMB1, ACACA, PGM1, STAT1, RPS11, LRP1, KIF5B, PPM1B, MCCC2, HMGCS1, KIF5C, UNC45A, RPS12, LDHA, DPP9, ELP2, MCM4, FN3KRP, RPS18, TPR, CEP170, CLIC1, MCM2, RPA2, NRCAM, MSH6, PLOD3, TUBB3, PLD3, PHGDH, PRKAR2A, TAGLN2, MTA2, ACBD3, BAG4, EFTUD2, HSD17B10, ILF3, HSP90B1, PSMD2, ASNS, YWHAZ, TNPO1, TES, DYNC1LI2, TXN, SERBP1, TUBB2B, SEC24C, RUFY1, XRCC5, UGDH, DPYSL5, EIF3B, MAD2L1, NAE1, SMARCA4, CTSD, SORD, KIF1A, DCD, PSMD7, PRDX5, USP7, PGK1, PHYHIPL, PFKP, RTCB, STMN2, NUBP2, CCT2, IPO7, DDX39B, HIBADH, PSMD1, PFAS, H2BC9, RUFY3, EML4, EIF5A, POLR2C, RPL3, SUCLA2, FLNB, AKR1B1, CHGA, DPYSL3, AHSA1, DDC, DHX9, PRDX6, GOT2, DBN1, HNRNPK, CFL2, CALM1, SPTBN1, GPI, RAN, CAPZB, CDC42, AARS1, WDR12, PRKCSH, CAP1, RPA1, PPIA, PSMA7, TRIM28, LARS1, PFKL, MSH2, PLAA, DBH, PKM, RPL17, HSP90AB1, PCNA, QRICH1, MTAP, MCM5, EIF2B4, CAPN2, DDX1, EIF3A, BAX, KIF21A, QDPR, RELA, TCP1, CHGB, HSPH1, CCT3, ECH1, CSE1L, NPEPPS, ATP1A1, XPO5, HNRNPA1, ACAT1, PPP1CB, HSPE1, MIF, CSTF2, PGM2, TUBB2A, STIP1, AHCY, EIF3G, YWHAQ, VCP, PPP3CA, PDIA3, OXCT1, SEC24D, NCAPH, FASN, RUVBL1, RPL10A, DYNC1I2, PAK2, CACYBP, WARS1, PTPN11, APPL1, UBQLN2, EIF4B, ASPSCR1, ATP6V1A, GNB1, OLA1, SMC4, GSPT1, STOML2, FAF1, HADHB, OXSR1, HDGF, RPL13A, XPO7, TLE3, CAD, YBX1, TALDO1, PANK4, MDH2, ALDH7A1, DNAJA1, JUP, ADRM1, RBP1, HUWE1, RPL4, TUFM, FKBP4, DPP3, SOD1, PPP2R1A, WDR1, MDH1, RARS1, NUCLEOLIN, HK1, RNPEP, PPM1E, RPL27A, ADD1, ENO1, TARS1, HSPA8, IARS1, BOLA2, AP2B1, PLIN3, MTHFD1, PRDX4, RPL24, PARK7, RPL8, GSDME, STRAP, NAP1L4, PRKAR1A, RPS3, FH, KLC1, PRDX1, PPID, ATP5F1B, PREP, HNRNPF, PSMB3, LAP3, UBXN1, CALML5, ALDOC, EPRS1, PPM1F, TUBB4A, SEPHS1, BABAM1, SUMO2, APEH, MAPRE1, MTOR, CORO1A, UGGT1, STRN4, HSPA1A, PSMB4, GAPDH, PSMA1, STRN, DDX19B, RTL1, ADSS2, FARSB, YWHAB, YWHAE, KARS1, CCT4, RPL19, MCM7, SSB, RAB5C, DNAJC7, TXNRD1, USP11, ISYNA1, VARS1, TPM3, FKBP10, YTHDF2, STAT3, UBQLN1, SEPTIN7, CBS, SUPT5H, SEC31A, CAPN1, THOP1, SCRN1, UCHL1, MAP7D1, TFG, P4HA1, VPS35, DCPS, LGALS3BP, MAP1B, IPO5, HYOU1, CTTN, RPSA, ACAA2, SEC23B, RPL6, TPP2, RPS8, SARM1, CPNE1, TBCB, CLTC, RPS3A, DARS1, PRPF8, SPTAN1, BCAT1, TKT, ACTN1, PDCD6IP, IMPDH2, TUBA1A, MAGED2, HSPB1, PABPC1, ACTN4, DPYSL4, DLD, SEC23IP, FLNA, EZR

Column: 4829872.f2.xlsx-Tabelle1-Unnamed_3
Caption: The list contains 171 potential Nrx interaction partners identified using the differential labeling approach in SH-SY5Y cells depleted of Nrx compared to control cells. Included are proteins with a significantly changed redox state, i.e., p values < 0.5. The proteins are in order of the differences in the thiol-redox state, beginning with the more reduced protein thiols  Click here for additional data file
Genes (141): GSR, TALDO1, ARPC3, RCC1, VAT1, TUBB2A, RXRA, EXOSC1, HDAC2, ACADM, VPS29, PITPNA, SUPT16H, MCM2, MSH6, GSTO1, TXNRD1, GOT1, IPO7, DCTN2, SNRPD2, DYNLL1, NCBP1, DDAH1, SLC25A5, STAG2, CFL1, CCT8, EIF2AK2, PPIA, METAP2, HNRNPL, RARS1, CNBP, UBE2N, GTF2I, SND1, XPO7, KLC1, RPL23, FLNA, RO60, PAPSS1, ENO2, GSTM3, RPL3, ARCN1, TPI1, RPS3A, PKM, VDAC3, IMPDH2, XRN2, LAP3, GOT2, VDAC2, PPP1CA, HNRNPA3, IARS2, OSTC, AHCY, GLO1, ALDH7A1, QPRT, DDB1, KPNA2, TUBA1A, TBL1XR1, PPIF, CSNK2B, ARL2BP, C11orf96, SLC25A6, SNRPB, SFPQ, NOP10, YY1, NAXE, RPS5, SLC25A3, CSE1L, TRAPPC3, PRKDC, PSMD13, TRA2A, PSMA6, RNH1, HSP90AA1, LRPPRC, CLTC, AIMP1, HNRNPDL, RBM25, UBE2K, GNB1, HSD17B4, RANBP3, RPL34, TMED7, RTN1, PRDX1, HSD17B10, WDR43, NAP1L1, ALDOA, USP5, NUTF2, OAT, VPS35, PPP2CB, ASF1B, WDR5, EEF2, ELOC, PAIP1, ARL3, MTA2, PSMD14, PPP5C, EEF1G, TNPO1, UBA52, RPL4, RECQL, AARS1, RPL7A, SSRP1, FSCN1, GAPDH, TRMT10C, RPL28, YWHAZ, DNAJA2, ELAVL2, FIS1, PEPD, ADAR, BCAT1, YARS1, CCT2, RRM1

Column: 4829872.f3.xlsx-Tabelle1-Unnamed_3
Caption: This list shows 58 cysteine-containing proteins whose abundance is significantly changed (p value < 0.5) in SH-SY5Y cells lacking Nrx. The proteins were identified using the differential labeling approach with one iodoTMT™ label and a completely reduced proteome due to addition of the reductant TCEP  Click here for additional data file
Genes (57): MAPK1, CRKL, HPRT1, NASP, USP11, LIMA1, PPM1B, DDAH1, ASF1B, DUT, PURB, GLRX3, BRK1, DPP9, PRKCSH, RAP1A, ZNF326, PHF3, HNRNPUL2, DDX39A, CASP3, NUDCD1, FKBP4, CTSD, CTSB, RTL1, PDCD4, POLR1H, MPST, SLC12A4, MYH10, ACTN4, ATP1A1, GSTM3, RPL23A, SPRY4, CBS, PNMA2, TBCA, PHPT1, TSN, PTPN11, DBH, CAT, NUMA1, RANBP1, HSD17B12, RRM2, GNAI2, DDX1, PRPS1, VPS26B, DNM1, PITPNA, ACADSB, RNF114, MBD3
